Paper: PMC4507760
Source: Rummagene, which extracts columns of genes from supplementary tables. Genes are given as human symbols even where the study used another organism, and not in the table's order.

Column: supp_erv217_jexbot130534_file002.xlsx-TCA-glyoxylate_genes-Unnamed_1
Caption: Supplementary Data
Genes (9): ACOT7 MDH2 IDH1 SDHAF2 SOCS1 MDH1 SOCS2 MAS1 IDH2
